Paper: PMC10883823
Gene lists read by software from the paper's tables and supplementary files (Rummagene). Names were converted to human gene symbols, whatever the organism studied; row order is not kept.

Column: BLOODA_ADV-2023-012120-mmc1.pdf-8-ASXL1
Genes (47): BRAF PDS5B CBL SETBP1 CREBBP MPL RAD21 DDX41 KRAS CUX1 SMC3 NFE2 SF3B1 RUNX1 BCOR RIT1 KIT EP300 FLT3 CSNK1A1 CALR CEBPA IDH2 PTPN11 GATA2 SRSF2 ETV6 CSF3R PRPF8 ETNK1 IDH1 GNAS DNMT3A ATM NRAS JAK2 SMC1A IKZF1 BCORL1 SH2B3 MYC PPM1D GNB1 PHF6 NPM1 NF1 EZH2

Column: BLOODA_ADV-2023-012120-mmc1.pdf-9-STAG2
Genes (6): TERT WT1 U2AF1 TP53 TET2 ZRSR2

Column: BLOODA_ADV-2023-012120-mmc1.pdf-10-TARGET
Genes (22): CD38 CD8A CD27 CD6 FAS ALCAM IL3RA IL7R CD19 NCAM1 KLRK1 CCR7 CD86 CD14 B3GAT1 CD4 PECAM1 CD5 THBD KLRC1 CD274 PTPRC
